Paper: PMC11967065
Gene lists read by software from the paper's tables and supplementary files (Rummagene). Names were converted to human gene symbols, whatever the organism studied; row order is not kept.

Column: 12885_2025_Article_13931.nxml-Table_1-Search_number
Genes (19): RPS16, RPS18, RPS17, RPS15, RPS28, RPS24, RPS21, PSMD1, RPS5, RPS19, RPS20, RPS26, RPS27, FAU, RPS29, HTR1E, RPS25, RPS13, RPS23
